Source: Rummagene, which extracts columns of genes from supplementary tables. Genes are given as human symbols even where the study used another organism, and not in the table's order.

Genes (13): MT-ATP6, MT-ATP8, MT-CO1, MT-CO2, MT-CO3, MT-CYB, MT-ND1, MT-ND2, MT-ND3, MT-ND4, MT-ND4L, MT-ND5, MT-ND6
Column: ab-23-0513.nxml-Table_4-Genes; ab-23-0513.nxml-Table_5-PCGs

Paper: PMC11366513
